Gene lists read by software from the paper's tables and supplementary files (Rummagene). Names were converted to human gene symbols, whatever the organism studied; row order is not kept.

Genes (16): ANO1, ARHGEF9, CYBB, ESPN, HHLA1, KL, LSP1, NEK8, PCDHB4, POC1A, PPP1R12C, SLC9A9, SMARCB1, TIE1, TNNC1, ZNHIT2
Column: 13059_2018_1591_MOESM5_ESM.xlsx-Plasmids-Genomic_target_sites-Gene_Locus_name
Caption: earlier, 10 with canonical N4GATT PAMs and six with variant functional PAMs (Additional file **5**)  Table S9. Plasmids used in this study (including sequences of synthetic oligonucleotides that were used for sgRNA guide sequence cloning), and primer sequences used for analysis of editing at the corresponding genomic sites by T7E1 and TIDE analyses). (XLSX 30 kb)

Genes (10): ARHGEF9, ATP2A3, COMTD1, EIPR1, HDGF, MACROD2, NFXL1, RABEP2, SLC9A1, TRIP10
Column: 13059_2018_1591_MOESM4_ESM.xlsx-NmeDTS3-7_validated_PAM-gene
Caption: up to five mismatches were detected under both transfection conditions for SpyCas9 (Additional file **4**)  Table S1. List of off-target sites with canonical and variant SpyCas9 and NmeCas9 PAMs predicted by CRISPRseek, for all guides used in this study. (XLSX 42214 kb)

Genes (39): ACAD11, ADAMTS2, ANKRD27, BEAN1, CAPN10, CERS4, CPXM2, CUX1, DOCK1, EFHD1, EFR3B, GARNL3, GNB1L, HNMT, IL6R, LSP1, MAP2K3, MRC2, MSRA, MYO15B, MYT1L, NBAS, ODAD2, PEDS1-UBE2V1, PTPRM, RELB, RGS3, RNF180, RPS6KL1, RUNX1, SEMA4B, SPARC, SYNE2, TACR1, TSPO, UNC13D, USP10, UST, UTP4
Column: 13059_2018_1591_MOESM4_ESM.xlsx-NmeDTS7-7_validated_PAM-gene

Genes (75): ADAMTS12, AKT3, ARID1B, AUTS2, BLM, CADPS2, CDKL5, CHST9, CLVS1, CNTN1, COLEC12, CPEB3, CRISPLD1, EMCN, ENTPD7, ERGIC1, F8, FBXO10, FSTL5, GPSM2, GRIN3A, HLA-DRB5, HMG20A, IFT74, INPP4B, IPO8, KCND2, KCNQ5, KIAA1217, LCA5L, LINGO2, LTBP1, MAP3K11, MAP7D2, MED12L, MRPL1, N4BP1, NIBAN1, NR3C1, NRK, PCDHB4, PHACTR2, PKP4, POLR1D, PPFIBP2, PPTC7, PRRX1, PSD3, PTPRT, RBFOX2, RFX7, RIC3, RIT2, RRP12, SEL1L, SLC25A17, SLC4A4, SMAD1, SOX6, SPATA16, SSBP2, SUMF1, SYN3, SYNPR, TBC1D14, TFPI, THEMIS, THOC7, TTLL11, URM1, VTI1A, VTI1B, ZFPM2, ZGRF1, ZNF79
Column: 13059_2018_1591_MOESM4_ESM.xlsx-NmeDTS8-_7_validated_PAM-gene

Genes (299): ABCC11, ABCC8, ACE, ACO2, ACOX1, ACTL8, ADAMTSL2, ADARB2, ADCY5, ADGRD1, ADGRV1, AKIP1, ALK, AOPEP, AP3B2, AP3S1, APOBEC3H, ARHGAP44, ARHGEF9, ARID1B, ARID4A, ASPM, ATF1, ATP2A3, ATP6V0A2, ATP8B3, ATXN10, BCAP31, BICDL1, BRSK2, BTBD2, C1QTNF4, C2CD4D, CACNA1G, CAMSAP3, CARMIL2, CAV2, CCDC27, CD2, CDAN1, CDH11, CDK16, CELF4, CERS2, CFAP61, CFAP99, CFC1, CFC1B, CHST11, CIB2, CLCN5, CMTM1, CNTNAP2, COL4A2, COMTD1, CRIP2, CRTAP, CSPG5, CTBP1, CYB5R3, DAB1, DENND11, DIAPH2, DKK3, DLGAP4, DLX2, DNAJB12, DOK1, DOT1L, DPP6, DSCAML1, EIF4A3, EIPR1, ELF2, ELOVL6, ENAH, EPHB6, EPS8, ESPL1, ESRRB, ESYT3, EYS, FAM120AOS, FAM180A, FANK1, FASN, FAXDC2, FBRSL1, FGF8, FIGNL2, FOLR1, FOXA3, FRMD8, FYN, FZD2, FZD7, GAD1, GDF1, GIGYF1, GLIS3, GNG4, GNG7, GPC2, GPM6A, GRID2IP, GRIN2B, GRK5, HCFC1, HDAC4, HDGF, HEXB, HOXB9, HOXC5, HOXD10, HSPA12A, IGLL1, IGSF8, IL17RB, IL22RA2, ING1, INKA2, INPP5F, INS-IGF2, INTS11, ISM2, JAKMIP3, KCNH2, KCNJ1, KCNJ12, KIF26A, KIF26B, KLHL26, LAMA5, LCORL, LETM1, LGALS8, LHPP, LIMA1, LIMK1, LMTK3, LONP1, LOXL2, LRIG1, LTBP4, MACROD2, MAP2K1, MAP4K4, MAST2, MEX3D, MGLL, MIB1, MLLT6, MOGAT3, MYO1E, NAA15, NAGK, NCOR2, NDUFA10, NDUFS6, NFXL1, NIBAN2, NMT2, NOXA1, NPEPL1, NPIPA3, NRBP2, NUMBL, OSBPL5, OTC, PAPLN, PARP11, PDE1C, PDE3B, PDGFB, PDLIM7, PEMT, PET100, PGBD5, PGRMC2, PHF11, PHPT1, PIP5K1C, PITPNM3, PLA2G10, PLD5, PLXNA1, PLXNB1, PLXND1, PPP1CA, PPP1R14B, PRDM12, PRICKLE1, PRKCZ, PUDP, R3HDM4, RAB2B, RAB43, RABEP2, RAD51B, RASAL1, RCAN3, RCN1, RCOR2, RECQL4, RIN1, RIN3, RNF126, RNF175, RNF220, RNF31, ROBO3, RP1L1, RPS6KA2, RTEL1, SACK1F, SALL3, SAMD12, SCRIB, SELENOV, SEMA5B, SERPINB1, SEZ6, SGCE, SHANK2, SHISAL1, SHISAL2A, SIAH1, SIK3, SKOR1, SLC2A4RG, SLC37A2, SLC6A9, SLC8A2, SLC9A1, SLIT3, SMARCD3, SMC1B, SNAP47, SOX21, SPEF2, SPG7, SREBF2, ST3GAL2, ST6GALNAC6, SUCLG2, SVIL, SYNJ2, SYVN1, TAFA5, TAMALIN, TARP, TBC1D16, TBXAS1, TDRD12, THAP3, TIMM29, TLN1, TMEM129, TMEM238, TMEM243, TMEM63A, TMEM63C, TNFRSF12A, TNFSF11, TNK2, TP73, TPCN2, TPRN, TRAF3, TRAF5, TRAPPC9, TRERF1, TRIP10, TRPM4, TSC22D3, TTC39C, UNC13B, UNK, UNKL, USP1, USP20, VCX, VCX2, VCX3A, VCX3B, VSX2, WWC1, YBX2, YJU2B, YWHAE, ZBTB7A, ZDHHC19, ZDHHC3, ZFHX3, ZFYVE19, ZFYVE28, ZNF12, ZNF703, ZNF787
Column: 13059_2018_1591_MOESM4_ESM.xlsx-NmeDTS3-_N4G5N3_PAM-gene

Genes (348): ABCC8, ABCG1, ABLIM2, ACAD11, ACAP3, ACOXL, ACTN1, ADAM11, ADAMTS12, ADAMTS2, ADAMTS7, ADAMTSL1, ADARB1, ADD2, ADGRD1, ADRA1D, AFAP1L1, AGAP1, AGBL4, ALDH1A2, ALOX5, ANKDD1A, ANKRD27, ANO10, ANO2, ANXA6, APBA2, ASIC2, ATG2A, ATOX1, AVL9, BCOR, BEAN1, BEND4, BIVM, BRME1, BRSK2, C1RL, C1orf226, C2CD2, CABIN1, CACNG6, CAMTA1, CAPN10, CARD10, CASP9, CCDC167, CCDC7, CCDC85C, CD96, CDH23, CDK6, CDYL2, CEACAM16, CELF4, CEMIP, CERS4, CFAP119, CLSTN2, COL18A1, COL5A1, CORO1C, CPXM2, CRELD2, CRLF1, CRTC1, CSF1, CSMD2, CTBP1, CTNNBL1, CTNND2, CUX1, CYB5R3, CYP7B1, CYRIA, CYTH3, DAB1, DCDC2, DEFB1, DENND3, DIP2B, DIP2C, DISC1, DNAH6, DOCK1, DOK2, DPYSL5, DTX4, E2F3, EEF1D, EEPD1, EFHC2, EFHD1, EFR3B, EIPR1, EML2, EML6, EPHA3, EPHB1, EPHB6, ERC2, ERCC8, ERMARD, EVA1C, FAAP20, FASTKD4, FBXO24, FBXO4, FBXO40, FGGY, FIGNL2, FN3K, FREM3, FSTL4, GALNT14, GALNT17, GALNT18, GARNL3, GDPD5, GFI1, GFOD1, GLI2, GLIS1, GNAI2, GNB1L, GPC3, GPR158, GRHPR, GRID1, GRIK4, GRIN2B, GUCY2C, HACL2, HECTD4, HIVEP3, HNF1A, HNMT, HR, HS1BP3, HS6ST3, HUNK, IL15, IL6R, IMMP2L, INHBC, INPP5F, IQCE, ITPK1, ITPR1, ITPR3, JAK1, JAZF1, JPH3, KANK1, KCNIP1, KCNMA1, KCP, KCTD19, KCTD21, KIAA1217, KIF21B, KIF26A, KIRREL3, KLHL1, KPNA6, KRT32, KSR1, KYAT1, LARGE2, LGI4, LIMS2, LINGO1, LMF1, LOXHD1, LRMDA, LRP8, LSAMP, LSP1, MACROD1, MAD2L2, MALT1, MAML3, MAP2K3, MAP3K14, MAP4, MAP7D2, MAPK10, MAPK4, MAST1, MAST2, MAST3, MN1, MRC2, MSRA, MTSS1, MTUS1, MYO15B, MYO3A, MYO5B, MYO7A, MYT1L, NBAS, NBL1, NCKAP5, NEBL, NEDD9, NEK10, NEURL1B, NFATC1, NINJ1, NPRL3, NRBP2, NRG2, NRXN3, NWD2, OCA2, ODAD2, OTOG, PAMR1, PAX5, PCGF1, PDE2A, PDE3A, PDE4C, PEDS1-UBE2V1, PEMT, PIEZO1, PLEKHA6, PNKD, PPP2R2C, PPP2R5C, PPP5C, PRDM16, PRG2, PRKCZ, PROM2, PRR5-ARHGAP8, PRSS12, PTPRD, PTPRJ, PTPRM, RAB37, RALGDS, RASD2, RASGRF1, RBM19, RBP2, RELB, RELN, RFTN1, RFX8, RGS11, RGS3, RGS6, RNF150, RNF180, RPS6KA2, RPS6KL1, RPTOR, RPUSD1, RRM2B, RTN1, RUNX1, RUNX3, SART1, SCFD1, SEMA3G, SEMA4B, SEMA6D, SGCZ, SH3BP5, SHISA6, SIPA1L2, SIPA1L3, SIRAL1, SLC12A8, SLC13A5, SLC16A2, SLC25A29, SLC2A9, SLC34A3, SLC39A11, SLC45A4, SLC4A2, SLC6A4, SLC9A3, SNTG2, SORCS2, SPARC, SPOCD1, ST3GAL3, ST6GAL1, STAT1, STEAP2, SYN2, SYNE2, SYNGR1, SYT9, SYTL1, TACR1, TBC1D32, TBC1D8, TCF4, TCN2, TDP2, TDRD12, TENM2, TET3, TEX14, TJP2, TM4SF19, TMEM181, TMTC2, TNNI3K, TNS3, TOX2, TP53AIP1, TPCN2, TRAM2, TRIM67, TRPV1, TSHZ2, TSPO, TTC17, TTC21A, TTLL12, TTYH1, TXNRD3, UBASH3B, UBE2E2, UBE2F, UBR1, UCK2, UNC13D, USP10, UST, UTP4, VAX2, VPS51, VTI1A, WFIKKN2, WWC3, WWOX, ZMIZ1, ZNF280D, ZNF574, ZNF777, ZNF831
Column: 13059_2018_1591_MOESM4_ESM.xlsx-NmeDTS7-_N4G5N3_PAM-gene

Genes (378): ABCB11, ABLIM2, ABTB3, ADAM32, ADAMTS12, ADD2, ADGRG7, ADGRL3, ADI1, ADK, ADRA1B, AFDN, AGBL1, AGO1, AGPS, AK5, AKAP13, AKNAD1, AKT3, ANK2, ANKIB1, ANKRD26, ANKRD42, AOAH, APOOL, ARAP2, ARHGAP28, ARHGAP42, ARHGDIB, ARHGEF11, ARID1B, ARMH4, ASIC5, ATP7A, ATP8A2, AUTS2, AVL9, BANK1, BET1L, BLM, BMPR1B, BMX, BOD1L1, C1orf105, C1orf21, C5AR1, CADPS, CADPS2, CALHM4, CALN1, CAPRIN2, CASK, CAVIN4, CCDC178, CCDC73, CCL3L1, CCNY, CCR6, CCSER1, CDH13, CDK17, CDKAL1, CDKL5, CENPP, CEP112, CEP250, CFDP1, CFH, CHD8, CHODL, CHRNA5, CHST9, CHSY3, CLEC4G, CLMN, CLTB, CLVS1, CNTLN, CNTN1, CNTN3, CNTN5, CNTNAP2, CNTRL, COL5A2, COLEC11, COLEC12, COX10, CPEB3, CPNE4, CPQ, CRIM1, CRISPLD1, CRYBG3, CSMD3, CST6, CTNNA1, CYP2A7, DCAF10, DCUN1D4, DDO, DDX24, DEK, DIP2C, DLG2, DOP1B, DPYD, DRD3, DSG1, EDN3, EEF2K, EFHC2, EGF, ELAPOR2, EMCN, ENTPD7, EPB41L2, EPM2A, ERBB4, ERC2, ERGIC1, ESR1, EYS, F8, FAM186A, FAM76A, FANCM, FARSB, FASTKD3, FAT3, FBXO10, FCRL3, FHIT, FLACC1, FOXP2, FRMD4A, FRMD4B, FRMPD4, FSTL5, GABPB1, GALNT13, GALNT15, GLCE, GLI3, GNAO1, GPC6, GPR39, GPR85, GPSM2, GRAMD2B, GRID2, GRIK2, GRIN3A, GUCY1A2, HELQ, HIRA, HLA-DRB5, HMCN1, HMG20A, HPSE2, HS3ST5, HUWE1, IFT74, INO80D, INPP4B, IPO8, ITGA2, ITGB6, ITPR2, KATNAL1, KCND2, KCNIP4, KCNQ5, KCNT2, KHDRBS3, KIAA1217, KIAA1328, KIF27, KIF5C, KIZ, KPNA4, KREMEN1, L3MBTL4, LARP1, LCA5L, LEPR, LHFPL1, LINGO2, LPIN1, LRP1B, LRRC1, LRRC4C, LRRC8D, LTBP1, MAEL, MAGI1, MAMLD1, MAP2K6, MAP3K11, MAP7D2, MARF1, MAST4, MBNL1, MCC, MDH1B, MED12L, MERTK, MKX, MLLT3, MRPL1, MRPL3, MSRA, N4BP1, NAA40, NALF1, NAV2, NBEA, NCAM2, NEO1, NEXMIF, NIBAN1, NIPSNAP3B, NKAIN2, NMNAT2, NR3C1, NR4A1, NRF1, NRK, NRXN3, NSMCE2, NTNG1, NUGGC, NXPH1, OLA1, OPCML, OSBP2, OSBPL1A, OTC, OTOGL, OTUD7A, OXR1, PARD3B, PCBP2, PCDH15, PCDHB4, PDE1C, PDPN, PHACTR2, PIK3C2G, PIP4K2A, PITPNB, PKP4, POLR1D, PPFIBP1, PPFIBP2, PPM1H, PPP2R2A, PPTC7, PRELID2, PRICKLE1, PRKG1, PRKN, PRPS1L1, PRRX1, PSD3, PSMA1, PTPRG, PTPRT, PXDNL, RAD51B, RALYL, RASSF8, RBFOX1, RBFOX2, RCN3, RECQL, RFX7, RIC3, RICTOR, RIMS1, RIT2, RMND5A, RNF169, RNGTT, ROBO1, ROBO2, RORA, RRP12, RSBN1L, RTL4, RUBCN, RUNX1, SAMD3, SATB2, SCFD2, SCHIP1, SCN3A, SEC24A, SEC61G, SEL1L, SEMA3D, SEMA3E, SHROOM3, SLC16A7, SLC25A13, SLC25A17, SLC25A26, SLC25A51, SLC35F4, SLC37A3, SLC38A9, SLC44A1, SLC4A4, SLC7A7, SMAD1, SMAD9, SMARCE1, SORCS3, SOX5, SOX6, SPAG16, SPATA16, SPATS2L, SRRM4, SSBP2, ST6GAL1, STAU2, STK32A, SUMF1, SUPT3H, SYN3, SYNPR, SYT1, SYT11, SYT17, TBC1D14, TCF12, TCF7L2, TENM3, TFPI, THEMIS, THOC7, TLL2, TM4SF19, TMEM117, TMEM132D, TMEM135, TMEM178B, TNS1, TPD52, TRDN, TRNT1, TRPM3, TSPAN12, TTLL11, UBA6, UBR3, UCP1, ULK2, URM1, USB1, UVRAG, VGLL3, VPS13D, VPS41, VTI1A, VTI1B, WDR37, WDR70, XYLT1, ZC3H12C, ZC3H6, ZFAND6, ZFPM2, ZGRF1, ZNF318, ZNF79, ZSWIM6, ZYX
Column: 13059_2018_1591_MOESM4_ESM.xlsx-NmeDTS8-_N4G5N3_PAM-gene

Genes (327): ACE, ACOT11, ACOX1, ACTL8, ADAMTS17, ADAMTSL2, ADARB2, ADCY3, ADCY5, ADGRD1, AKNAD1, AKR1B1, AKR1E2, ALDH4A1, ANO6, ANP32A, AP3B2, APBA1, APOBEC3H, ARID1B, ARID4A, ARRB1, ATF1, ATG13, ATP6V0A2, ATP8B3, B4GALNT4, BARX1, BAZ2B, BCAP31, BET1, BICDL1, BRF1, BRSK2, BTBD2, C1QTNF4, CACNA1G, CADM2, CAMTA1, CATSPER1, CBY1, CD2, CD44, CDK14, CDK16, CDKN2C, CELF4, CEP170B, CETP, CHI3L1, CHM, CIB1, CIB2, CIMIP7, CIZ1, CMTM1, CNOT6, COL18A1, COL4A2, CORO7, CRACR2A, CRIP2, CRMP1, CRTAP, CSPG5, CTBP1, CTNNBIP1, CYB5R3, DAZ2, DDN, DENND11, DKK3, DLGAP4, DLX2, DMBX1, DMD, DNM1, DOCK2, DOT1L, DPP6, DPYSL2, DSCAML1, DYNLRB1, EIF4A3, ELOVL6, EML1, ENAH, EPHB1, EPHB6, EPN2, EPS8, ESRRB, FAM120AOS, FAM180A, FANCB, FAXDC2, FBRSL1, FKBP6, FLRT2, FNDC3B, FRAS1, FSTL4, FYN, GAD1, GALNT17, GDF1, GLIS3, GNA11, GNG4, GNG7, GOLGA6L10, GP1BA, GPATCH3, GPC2, GPM6A, GPR20, GSN, GSTA5, GUCA1C, HCFC1, HDAC9, HOXB9, HOXC5, HOXD10, IGLL1, IGSF8, IGSF9, IL22RA2, IL34, ING1, INKA2, INPP5F, INS-IGF2, INTS11, ISM2, ITPK1, KAZN, KCNAB1, KCNC1, KCNJ12, KCNQ1, KCTD20, KEAP1, KIF26B, KLF13, KLHL26, KREMEN2, LAMB2, LEKR1, LGALS8, LHFPL2, LHFPL6, LIMD1, LIMK1, LMTK3, LOXL2, LRRFIP1, MACF1, MAEA, MAGED1, MAP2K1, MAST2, MBNL2, MEX3D, MGLL, MRGBP, MRPL4, MSH2, MTHFR, MYBPH, NAA15, NANOS1, NAT14, NCF1, NDUFA10, NFATC1, NHSL2, NIPSNAP3A, NKAIN4, NMT2, NOL4L, NOXA1, NPC1, NPIPA3, NTN1, NTRK1, ODC1, OLFM2, ONECUT2, OSBPL5, PACRG, PACS1, PALM2AKAP2, PAPLN, PARP11, PCNX1, PDE1A, PDE1C, PDE3B, PDLIM7, PELO, PEMT, PGBD5, PGRMC2, PHC2, PHPT1, PITPNM3, PLA2G10, PLD5, PLXNA1, PLXNB1, PNPLA2, PPP1CA, PPP2R2C, PPP2R5C, PREB, PRICKLE1, PRKCZ, PRKD2, PRKN, PTK6, PTPRG, PTPRN2, PUDP, PUF60, PWWP2B, R3HDM4, RAB2B, RAB43, RABGEF1, RALGDS, RAPGEFL1, RASSF2, RCOR2, RGS6, RIN1, RNF175, RNF31, RP1L1, RPS6KA2, RPTOR, RTEL1, RUNX3, SAMD12, SCN2B, SCT, SDCCAG8, SELENOV, SEMA5B, SETD3, SGCE, SH3TC2, SHANK2, SIAH1, SIGIRR, SIK3, SLC13A3, SLC22A16, SLC2A4RG, SLC9A1, SLIT3, SMC1B, SMOC2, SNAP47, SNX9, SOX10, SOX21, SPEF2, SPEG, SPG7, SPOCK3, SREBF2, SRRM3, ST6GALNAC6, STC2, STK25, SUCLG2, SULF2, SUN2, SYT17, SYVN1, TAFA5, TAMALIN, TBXAS1, TDRD12, THAP3, TMEM129, TMEM238, TMEM63A, TMEM63C, TNRC6B, TOR1AIP1, TP73, TPCN2, TPRN, TRAF3, TRAF5, TRAPPC9, TRIO, TRPM3, TSC2, TUBGCP3, UBL3, UNC13B, UNKL, USP20, UST, VPS51, VSX2, WDR25, WDR27, WWOX, YJU2B, YWHAE, ZBTB7C, ZC3H3, ZDHHC19, ZDHHC3, ZFHX3, ZFYVE21, ZMIZ1, ZNF12, ZNF318, ZNF333, ZNF703, ZNF787, ZNF846
Column: 13059_2018_1591_MOESM4_ESM.xlsx-Slipped_N5GNNN_PAM-NmeDTS3-Unnamed_6

Genes (344): ABLIM2, ACAP3, ACO1, ACOX2, ACOXL, ACTL8, ACVR2B, ADAM11, ADAMTS14, ADAMTS6, ADAMTSL1, ADARB1, ADGRD1, AFF2, AGBL4, AHRR, ALOX5, ANK1, ANK2, ANKDD1A, ANKS1A, ANXA6, ARID3A, ARNT2, ASAP2, ASIC2, ASPH, ASTN2, ATG2A, ATOX1, AVL9, BCL6B, BEND4, BGN, BIVM, BRME1, BRSK2, C20orf96, C2CD2, CABIN1, CACNA1A, CACNG5, CAMTA1, CCDC125, CCDC85C, CCNY, CDH13, CDH22, CDH23, CDK6, CDYL2, CEP128, CHLSN, CHRNB2, CIZ1, CLIC5, CLIP2, CLSTN2, CNDP1, COG5, COL20A1, COL23A1, COL7A1, COLGALT2, CPNE2, CPNE3, CPSF4, CRELD2, CRTC1, CTDSPL2, CYB5R3, CYRIA, DAD1, DAG1, DBH, DCTN2, DEGS2, DENND3, DGLUCY, DIP2C, DKK4, DNAH6, DNAJC14, DNAJC15, DNM2, DNMT3A, DOK5, DOT1L, E2F3, EBF3, EDAR, EEF1D, EFCAB6, EFNA5, EFR3B, EHMT1, ELFN2, EMID1, EML1, EML6, ENTREP1, EPHB1, ERC2, EVI5L, FAM193B, FAM9A, FANK1, FBN1, FBXO24, FBXO4, FLI1, FOXK2, FREM3, FRY, FSIP1, GAK, GALNT17, GATA4, GDPD5, GLIS1, GNA11, GNA14, GPC3, GRIK4, GRM6, GTF2A2, HACL2, HCFC2, HECW1, HIRA, HOXC4, HSF2BP, HUNK, HYDIN, IGSF21, IL15, INVS, ITGAX, ITPK1, JADE1, JAK1, KCND3, KCNG2, KCNMA1, KCP, KCTD19, KCTD21, KIF21B, KIF26B, KLHL4, KRT32, KRT86, KSR1, KYAT1, LAMB1, LARGE2, LAS1L, LMF1, LMNA, LONP1, LRP8, LRRC28, LRRC4C, LTBP2, LYPD6, LYRM4, MACROD1, MACROH2A1, MAML2, MAP3K14, MARCO, MAST2, MCRIP2, MECOM, MED27, MEX3D, MOB3B, MPP4, MRC2, MROH5, MRPS27, MRTFA, MTUS1, MYO5B, N4BP2, NAGA, NEDD9, NEK10, NFIX, NHSL2, NINJ1, NOVA2, NPRL3, NR3C1, NRG3, NRIP3, NRXN3, NTN1, NTRK3, OSBPL8, OTOG, OTUB2, PADI3, PALS1, PARL, PAX5, PCGF1, PCSK5, PCYT2, PDXK, PEBP4, PHACTR3, PIEZO1, PITRM1, PKLR, PLCG1, PLXNB1, POFUT3, POLR1A, PPP2R2C, PPP5C, PRDM16, PRELID2, PRG2, PRKCA, PRKCE, PRKCZ, PRKX, PROM2, PRSS55, PSG6, PTPRJ, PTPRM, PTPRN2, PTPRU, RAI1, RALGDS, RALYL, RASD2, RASGEF1C, RASGRF1, RBBP8NL, RDH12, RERE, RFX8, RGS11, RHOU, RIN3, RNF216, RPTOR, RRAD, RRM2B, RUNX1, RUNX3, RXRA, SAG, SART1, SCRN1, SCUBE1, SEMA6D, SERPINB2, SETBP1, SETD3, SFXN5, SGCZ, SH3TC1, SHANK2, SHISAL1, SIL1, SIN3B, SIPA1L3, SLC12A7, SLC13A5, SLC25A29, SLC34A3, SLC35G1, SLC38A10, SLC4A2, SLC5A4, SLC6A11, SLC6A4, SLX4IP, SORCS2, SOX13, SPSB1, ST3GAL4, STARD3, STAT1, STXBP6, SYMPK, SYNE1, TAB1, TAFA5, TBC1D22A, TBC1D4, TBXAS1, TCEA2, TDRD12, TDRD7, TEAD1, TENM4, TEX26, TGM7, TMC3, TMEM131L, TMEM132D, TMEM181, TMEM245, TNK2, TNS3, TOX2, TPM1, TRAF3, TRIM66, TRIM67, TRPV1, TSNARE1, TSPAN9, TTC23, TTC28, TTYH1, TWF2, TXNRD2, UBASH3B, UBE2E2, UBE2F, UGT1A9, UNC5D, USP30, USP6, WFIKKN2, WWC3, WWOX, ZBTB16, ZCCHC24, ZDHHC14, ZKSCAN7, ZMIZ1, ZNF395, ZNF423, ZNF574, ZNF618, ZNF804B, ZSWIM6
Column: 13059_2018_1591_MOESM4_ESM.xlsx-Slipped_N5GNNN_PAM-NmeDTS7-Unnamed_6

Genes (346): AADACL4, ABCB11, ABI1, ADAMTSL1, ADGRB3, AFDN, AGBL1, AGGF1, AK4, ALCAM, ANK2, ANKRD26, ANO4, ANTXR2, AP2A2, AQP4, ARAP2, ARHGAP29, ARHGAP44, ARHGAP6, ARHGDIB, ATP10B, ATP8B1, AUNIP, AUTS2, BANK1, BLTP1, BMPER, BNC2, BOD1L1, BRD4, BRSK2, C1orf105, CA10, CADM1, CADPS, CCDC178, CCDC85A, CDCA7L, CDH11, CDK14, CELF2, CEP135, CES2, CFAP90, CFH, CGNL1, CHD8, CHRNA5, CIAO1, CLEC4G, CLTB, CNOT8, CNTLN, CNTN3, CNTN5, CNTNAP2, COL4A1, COL6A3, COLEC10, COLEC11, CPVL, CREB3L2, CRYBG3, CSMD3, CST6, CSTPP1, CTNNA1, CTNNA3, DCP2, DDX46, DENND1B, DIAPH3, DIP2C, DMD, DOCK3, DOK6, DPP6, DSP, DYNC1I1, E2F3, EFCAB5, EFNA4, EGF, ELAPOR2, ELMO1, EPHA6, ERBB4, ERC2, ERI3, ETFA, ETNK1, EXOC4, EYS, EZH2, FAM76A, FARSB, FAT3, FCRL1, FHIP1A, FLACC1, FRMD1, FUNDC1, GALNT15, GET1, GLIS3, GMCL1, GNG12, GOLGA7B, GPC3, GPC6, GPM6A, GRB14, GRM3, GUCY1A2, HDAC9, HIF1AN, HIRA, HMCN1, HS3ST4, HS6ST3, HUWE1, IMMP2L, IMPDH1, INO80D, IPCEF1, IQGAP2, ITGB6, JAKMIP1, KAT6A, KCNE1, KCNH1, KCNIP4, KCNK2, KCNT2, KCTD3, KHDRBS3, KIAA1328, KIF25, KIF26B, KIZ, KLF7, KRAS, KREMEN1, LAMA2, LCLAT1, LCT, LDHC, LGR4, LINGO2, LIPC, LMBRD1, LPP, LRFN2, LRRC4C, LRRIQ3, LYN, LYPLAL1, MAD1L1, MAGI1, MAGI2, MAMDC2, MAN1A1, MATN2, MBNL1, MED27, MERTK, MESP2, MGAT4C, MLLT3, MPDZ, MRPS16, MSR1, MTA3, MYLK, MYO18B, NAA40, NAALADL2, NALF1, NAV2, NAV3, NCALD, NCKAP5, NDUFS4, NDUFV2, NEDD9, NEGR1, NELL1, NIPSNAP3B, NKAIN2, NLGN1, NPAS3, NR1H4, NR4A1, NRG1, NRG3, NRXN1, NRXN3, NSD3, NSMCE2, NTNG1, NTRK2, NUGGC, NXPH1, OSBP2, OSBPL10, OTC, OXR1, PAFAH1B2, PCBP2, PCDHGA8, PCSK2, PDCD1LG2, PDE1C, PDE6A, PDGFRA, PDK4, PI16, PIGN, PIK3C2G, PIP4K2A, PLCG2, POLA1, PPARGC1A, PPFIBP2, PPP2R2A, PPP4R1, PRICKLE1, PRKG1, PRUNE2, PSMA1, PSMD14, PTPRD, PTPRG, PTPRN2, PTPRT, RAD52, RAPGEF4, RASA2, RASSF8, RBFOX1, RGS7, RMND5A, RNF10, RNF13, RNLS, ROBO1, ROBO2, RPGR, RSRC1, RTL4, RUNX1, SAMD3, SCHIP1, SCN3A, SCOC, SEC31A, SEMA4D, SEMA5A, SGSM1, SH2D2A, SHC4, SHISA6, SHOC2, SHROOM3, SLBP, SLC10A6, SLC16A7, SLC39A8, SLC4A4, SLC5A4, SLC8A3, SLC9A9, SLCO2A1, SMAD2, SMAP1, SMC6, SMG5, SMOC1, SNCAIP, SND1, SNTG1, SNX10, SORCS3, SOX5, SPATA17, SPATS2L, SPECC1, SPMIP4, SPOP, SQOR, SSBP2, ST6GALNAC3, STAP1, STAU2, STK10, STK32B, STUM, STXBP5L, SUPT3H, SYNE1, SYNE3, SYT1, TBC1D5, TCF7L2, THSD4, TMEM108, TMEM135, TNIK, TP63, TPD52, TRDN, TRIM24, TRIT1, TRNAU1AP, TSPAN18, TULP4, TXNRD3, TYW1, TYW1B, UBA6, UBR4, ULK4, USB1, USF1, USH2A, VGLL3, VIPR2, VPS13D, VWDE, WDFY3, WDR37, WDR70, WNT9B, WWOX, XIRP2, XYLT1, ZBTB20, ZEB1, ZFAND3, ZNF280D, ZNF318, ZNF385D, ZNF592, ZYX, ZZZ3
Column: 13059_2018_1591_MOESM4_ESM.xlsx-Slipped_N5GNNN_PAM-NmeDTS8-Unnamed_6

Paper: PMC6282386
